Paper: PMC12638999
Gene lists read by software from the paper's tables and supplementary files (Rummagene). Names were converted to human gene symbols, whatever the organism studied; row order is not kept.

Column: 41419_2025_8153_MOESM1_ESM.docx-2-Gene
Genes (5): GAPDH, UCHL3, ENO1, AKT1, CCND1

Column: 41419_2025_8153_MOESM1_ESM.docx-3-Gene_names
Genes (116): PEPD, H2AC20, TXNDC5, DDX17, HSPA9, RPS29, LMNA, MARCKS, MYH9, HNRNPCL1, XPNPEP3, H1-3, ASS1, HSPH1, ATP5F1A, CACYBP, RPL38, PAFAH1B3, RPN2, YWHAE, RPS9, RPL23, DDX39B, SLC25A11, YWHAQ, RPSA, PDIA3, EEF1A1, PSMD2, VIM, GOT2, DDOST, RPS2, HNRNPA2B1, PRDX4, RRM1, TFRC, ENO3, ALB, UBA52, RBBP7, EPRS1, TMEM33, SUB1, MYL9, RPL31, RPS25, PRDX5, RPL13A, RPL13, HSPA5, RPS20, RPL10A, HMGB1, RRBP1, PGRMC1, CFL1, TMSB10, RPL15, FUS, GSR, C1QBP, PABPC4, ERP29, EIF5AL1, RPS18, ACTR3, TAGLN2, RAB10, PTGES3, TUBB, HNRNPK, UCHL3, TARS1, PEBP1, HSP90AB1, SSBP1, SDHA, NPM1, DLST, GLDC, PSMD7, CCAR1, ATP5F1B, MAGEB2, EIF2S1, RPS14, EEF2, RPS6, RPS19, HNRNPAB, CLIC1, RPS12, RPL23A, SYNCRIP, MDH2, PPIB, PTMA, BCLAF1, YBX1, RPS11, CCT3, RPL11, ENO1, FARSA, HSP90AA1, CCT8, RPL29, CSE1L, PKM, XRCC5, ALDOA, CCT7, CCT2, TUFM, TKT
